Paper: PMC5511346
Gene lists read by software from the paper's tables and supplementary files (Rummagene). Names were converted to human gene symbols, whatever the organism studied; row order is not kept.

Column: ncomms15966.nxml--Representative_gene
Caption: using 78 tumour and 23 normal thyroid tissues from samples of the replication stage (**Table 2**)  Cis-eQTL results of candidate SNPs and nearby genesCis-eQTL geneVAV3PCNXL2NTPCRTNS1−NRG1C9orf156CORO2AXPATSTD2NKX2-1SFTA3RALGAPA1INSR
Genes (10): NRG1 MSRB3 VAV3 FOXE1 SEPTIN11 FHIT PCNX2 NKX2-1 INSR SLC8B1

Column: ncomms15966.nxml--RNA-sequencing_data_in_this_study; ncomms15966.nxml--Unnamed_7
Genes (12): NKX2-1 TSTD2 INSR PCNX2 TNS1 TRMO NTPCR VAV3 CORO2A XPA NRG1 RALGAPA1
